Paper: PMC8224288
Source: Rummagene, which extracts columns of genes from supplementary tables. Genes are given as human symbols even where the study used another organism, and not in the table's order.

Column: nanomaterials-11-01365.nxml--Gene
Caption: for PCR reaction, according to the manufacturer’s instructions. All samples were analyzed in triplicate (**Table 2**)  Genes used for real-time quantitative polymerase chain reaction analysisBCL2L11CASP3GCLCGSTP1HMOX1LDOC1GAPDH
Genes (7): GAPDH, CASP3, GCLC, GSTP1, HMOX1, BCL2L11, LDOC1
